Gene lists read by software from the paper's tables and supplementary files (Rummagene). Names were converted to human gene symbols, whatever the organism studied; row order is not kept.

Genes (11): COL6A2, COL3A1, FBLN2, COMP, MFAP5, WNT2, FN1, COL8A2, EFEMP2, COL18A1, EMILIN1
Column: ott-15-727.nxml--Biological_Process
Caption: non-metastatic disease were identified (P < 0.001 and log ratio >1) (Figure 1 and **Table 1**)  Differential Expression of Genes Associated with the Regulation of Extracellular Matrix Structural Constituent (GO:0005201) in the Transcriptome of Urothelial Carcinoma of the Urinary Bladder (GSE31684) in Connection to Cancer Invasiveness and MetastasesFBLN2EMILIN1WNT2COMPCOL18A1COL6A2EFEMP2MFAP5FN1COL3A1COL8A2

Paper: PMC9252317
